Paper: PMC11065708
Source: Rummagene, which extracts columns of genes from supplementary tables. Genes are given as human symbols even where the study used another organism, and not in the table's order.

Column: ab-23-0297.nxml-Table_2-Gene
Genes (11): NPEPPS ADGRA3 TBXAS1 PPARGC1A EBPL TCERG1L XYLT1 SPARC DLC1 TONSL KCNIP4
